Paper: PMC8004431
Source: Rummagene, which extracts columns of genes from supplementary tables. Genes are given as human symbols even where the study used another organism, and not in the table's order.

Column: 13073_2021_865_MOESM1_ESM.xlsx-Table_S3-Unnamed_1
Caption: GWAS summary data were obtained from the following resources: (**1**)  Additional file 1. This file provides the details of Supplementary tables S1-S17
Genes (15): ADAM23 ADCY3 ELP3 FAIM2 FTO GNPDA2 GPR61 LMX1B MC4R OLFM4 RAB27B SEC16B TFAP2B TMEM18 TNNI3K
